Gene lists read by software from the paper's tables and supplementary files (Rummagene). Names were converted to human gene symbols, whatever the organism studied; row order is not kept.

Genes (483): MAP4K5, B4GALT2, HS2ST1, XPO4, KNOP1, MFAP3, CELF3, TP73, INPP5B, CNNM2, TOPORS, SEMA4G, LHX6, FCGR2B, PTP4A2, QTMAN, OSBPL9, STX6, WWTR1, ERLIN2, APOLD1, GDAP1L1, ACVR2B, ACTR1A, PMP22, KHSRP, KLHDC3, SPATS2L, SETDB1, NCAM1, ARPP19, TACC1, UEVLD, LRRC20, SLIT1, ARRB1, FRAT1, ARHGAP29, PDCD4, SLF2, FLNC, CSNK2A2, VPS53, KDM4A, SRPK1, EGLN3, RALGDS, EIF4EBP2, CCDC88A, UBXN1, SIX5, ADAM9, ETS1, TCF4, SPOP, TET3, CLASP2, UBE4B, CD63, MAP2, ENAH, TRIM36, MAP4K4, SPOCK1, SMG1, MDFI, SEC63, HOMER1, BRD2, KDM7A, AP2B1, CYTH1, COX15, THRAP3, KCNC3, PUM2, PRDM10, STIMATE, CPS1, PRRC2B, NF1, TMPO, NKAIN1, EXT1, CLK2, AFF2, ZNF292, DUSP7, TMED7, ELOVL1, CCDC68, ITGB1, RPRD2, STAU2, EFNB2, IMPDH1, GNG12, CACNG4, ARID4B, DCAF10, ZC4H2, UBTF, BLMH, CYBRD1, LY75, EMSY, HAPLN1, PUS7, LRP5, WDR37, AKAP6, LRRC59, CDIP1, ZHX2, BICRAL, TBC1D22B, VBP1, KLF13, HIF1AN, PIP4K2C, PRP4K, CORO7, TRMT1L, PPP4R3A, CRTAP, CFDP1, FOXA1, CROT, FRAT2, NTN1, MTSS2, CCNI, VAMP3, KCMF1, DCAF7, MAPT, LITAF, PALM, WDR1, GJC1, LRPPRC, LLGL2, PDGFB, TUSC2, BNC1, EMP1, HDAC5, PRUNE1, RPS6KA3, DLG4, JPT1, ADD2, CAMK1D, GLYR1, RBPJ, CAPRIN2, FNDC3B, CHKA, TSPAN14, CALCOCO1, KLF10, RAF1, PBRM1, CCT3, TMBIM6, PLP2, NDRG3, ZNF629, TCF12, BCLAF1, RAD51D, SOS2, ARSJ, COPS7B, PARVA, DENND1A, LBR, JMJD1C, CHMP7, EPHA7, UQCRB, VIPAS39, TOR1B, MTHFSD, YY1, NOVA1, HNRNPD, ATXN3, SPTBN2, MTMR1, CCR7, TNFAIP3, KLF3, CLEC5A, ATAD2B, WAC, GNS, CEP68, FAM53B, NFIX, HNRNPA1, MADD, PRNP, ATG14, MTSS1, TOMM70, NIBAN1, HSPB2, PPP2R5C, GABRB2, ANGPT1, CFAP69, BCAP29, ARHGEF7, ZNF219, SEPHS1, SSPN, YLPM1, MAGT1, PIK3IP1, UBE3C, SCAMP5, DYRK1A, BRWD1, NSD2, FOSL1, USF2, ARL1, TMEM158, CXCL8, NUMA1, DDIT4, SDC2, ARHGEF2, ZMIZ1, CAMSAP2, RCE1, FOXN3, CCDC28B, HSPG2, ARHGEF9, PAQR3, KCTD20, MSL2, OSBP2, NFKB1, PITX1, ZEB1, FGD6, TUBB, NAB1, PHF2, SEL1L3, MAF, MARCKS, EN2, NONO, MAZ, ESRRA, LEPROT, BHLHE41, RABGAP1, PRR3, TMEM248, PRPF40A, SLC33A1, CCNJ, SKAP2, TOP1, SEC24C, PAM, SIRT1, PDE10A, GRIA3, KDM4B, ZFAND3, CD44, PLAT, PHF21A, RAB6A, CNTFR, ADAM22, HDGF, CPSF7, DLG3, GNL1, FAM110B, PAK2, CEP350, F3, FOXO3, NECTIN1, SIRT7, GDAP1, GAP43, COPS2, POGZ, JARID2, KCNK10, ASF1A, SEC22B, SMARCA5, RFX7, SOX12, DYRK1B, VMP1, MAP3K9, RNF38, RERE, EPS8, NKRF, IL13RA1, PANK3, UBE2D1, ESYT1, MAPK1IP1L, SNCAIP, E2F3, NEUROD1, AGPAT4, DIP2C, ASIC1, KCTD3, ARL4C, GSAP, KIF3C, RBBP6, ETF1, BCOR, MATN1, COBL, RTF1, RALB, HMBOX1, SNX27, PHF3, AGRN, SSX2IP, LGSN, MEF2D, NCOA4, UBE3A, PIP4K2B, EREG, IRAK4, HNRNPUL1, RNH1, FBXW4, YBX3, SLC2A3, RUNX1T1, MTMR3, CUX2, PPM1B, C2CD2, PTPN12, CELF2, DNAJB9, RIMS2, KAT6A, LARP4B, BCL7A, BRD3, LDLRAD4, PTHLH, TNFRSF12A, ELMO1, BLCAP, CCDC6, NCOA6, PPP1R10, ZMYM3, SAFB, CCNJL, EDC3, SLC43A1, PAX3, FZD7, ARID4A, SAFB2, ELF2, VASH1, MICU1, KIF5B, SETD1A, RALGAPA1, PNO1, NUP50, RBMS1, DKK3, TMEM168, ZCCHC14, TENT5A, USP3, CTCF, STC1, SF3B3, ANP32A, SWAP70, KMT5B, ZNF423, TNKS2, TRIP4, NFYA, ARG1, HNRNPA3, PHLDB1, TAF5, ZBTB7B, BPNT2, ILRUN, STAG2, TFDP2, CPEB3, SLC39A9, CDK19, SUPT16H, RBM25, NUDT3, NFYB, PCSK6, COQ10B, FOXN2, CNOT8, BSDC1, USP47, KAT6B, PLP1, MSN, IRF1, NASP, PTCH1, MARCKSL1, PITX2, CAST, INPP5A, CBX5, RNF6, GGCX, CXCL14, ZBTB5, TEX2, HERC3, FYCO1, PSMA5, JPH3, ATP2B1, CHD7, SOX4, TNKS, RBM12B, TOM1L1, CHD9, PBX1, CBLN1, XPNPEP1, YTHDC1, RPIA, UBAP2L, ZNF609, PAX9, SRC, PSCA, ARMCX1, ERCC6, FRMD4A, DHTKD1, DERL2, EDEM1, OSTM1, QKI, BCAT1, PIK3R1, BCL3, NAA40, DHX9, NUDT11, HSPA5, DNAJC12, HMGB3, TP53BP2, OTUB1, ABCA1
Column: 1687-4153-2013-9-S1.xlsx-targetscan-GeneSym
Caption: revealed 22 known interactions between 8 miRNAs and 20 genes, as shown in Table **1**  Additional file 1mRNA-miRNA-predicted-interactions.xlsx. Excel file containing all predicted mRNA and microRNA interactions flagged as significant in our analysis. The file is available at: http://odin.mdacc.tmc.edu/~vbaladan/Veera_Home_Page/Software_files/mRNA-miRNA-predicted-interactions.xlsx  Click here for file

Paper: PMC3726335
